Paper: PMC10553061
Gene lists read by software from the paper's tables and supplementary files (Rummagene). Names were converted to human gene symbols, whatever the organism studied; row order is not kept.

Column: medi-102-e35030-s001.xlsx-Table_S1-Table_S1_All_1049_candidate_genes
Genes (1048): RBM17 CTBS CPZ HNRNPA3 ETNK1 PRIM2 PLA2G2E INSIG2 ADRB2 ITGBL1 PCDHB2 COL3A1 OPLAH OTUD6B CETP MYOF CDC14B IL20RA SNRNP40 CXCL13 APLNR CDCA4 DEK GNPDA1 FCGR3A STMN1 NTM GRAMD1B PTPN1 ZNF823 MEGF6 RAB3D GDPD5 FIGNL1 FGD6 CPXM1 TRMT6 CXCL10 TYMP STX2 XRN2 HSPH1 SERPINB5 ANKRD24 SLC15A3 SLC30A9 NES AK7 EMILIN2 PUS1 DIAPH3 URB2 PRR5L GINS4 ZNF567 BRCA1 LRRC32 TNFRSF12A ISG20L2 ARHGAP11A CCT2 DACH1 CDK2 GPHN URB1 CDC6 YTHDF1 KDM6B CDC123 CRTAM SMC4 CHSY3 HPGD FANCB NIP7 HOXC9 LONRF1 CENPA SLC1A3 TGIF1 SLC11A1 ARL11 NT5DC2 SLC26A5 EXOSC2 SULF1 RPL28 IFIT3 COL5A1 ARL4C LY6E ANAPC13 TMEM184C SFRP4 ELMO3 LYAR LOXL1 PIK3CA AP1M1 CD300LF TMSB10 STK38L CCDC88A S100A6 ASAP1 CLEC11A SKIL PANX1 SLC43A1 SHCBP1 SH2D3A PPP2R1B SEMA4C ST3GAL2 TGFBR1 MAOA NOLC1 PHF19 BAIAP2L1 SNX10 MT1E LIPG ZNF354A MYCN STAT1 TNFRSF10B MAP7 PSMC1 ODF2L EGFLAM IKBIP ABI2 TNNT1 MAD2L1 GLS FUBP1 BUB3 UBFD1 FPR3 HOXC6 RNASEH1 ATR ANKMY2 ASS1 KCNK1 BRIX1 IL2RA FNDC3A EIF5A2 NUP62 TAP2 CCNA2 IFI44L SPAG16 HEYL CNPY3 TMSB15A PSMD11 NDE1 DPYSL2 PCDHB16 C2orf72 LTBP2 FMN1 CDC25B RBM14 RPP40 CSTF2 DCTPP1 NT5C SNRPA DUSP10 ATP6AP2 CCR1 PFKP PSMD12 SLFN5 PRELID2 MAP3K8 CSAG1 NDOR1 KLF4 RNASE1 SPATS2L NPL MEST CDH3 SLCO2B1 FIRRM ERMP1 SASS6 SPC25 RAD21 SPON2 ALDH1A1 CALCRL VSTM2A LAPTM4B RTKN2 COL1A2 THBS3 SLC38A11 AGPS GATA4 KIFAP3 EBNA1BP2 DDX49 BTBD3 ZNF253 SUPT16H MED1 MIA3 FOXQ1 TRAF5 COMP COCH TOX3 TFEC RGS1 C19orf12 FADS1 ANKLE2 VDAC1 SEC61G IGSF22 SUCNR1 BLMH ASPM ZC3HAV1L SNRPD1 KIF14 SH3GL2 NCAPG IL23A LAMP3 ELN TPM4 FANK1 COL10A1 CLIC1 CPVL CMTM4 CREG1 NOL11 CRYAB BLVRB CHORDC1 PTDSS1 CLDN7 OR4N2 PPP1R14B HOXB7 COL6A3 ITGB8 INHBA KIF4A ANTXR1 LRP8 LAMA5 KIF2C CD164 THBS2 ZNF281 DEPDC1 LAMC2 PCOLCE ERN2 ITGB1 NUP188 NXT1 EZH2 KCNE2 ARPC1A FEN1 ZWILCH XPOT TK1 ALDH3A1 PLOD1 ARHGAP4 EDNRA SAC3D1 MAGOHB NCAPD2 NT5E SLC37A1 NOP58 TRPV2 COL11A1 UBA3 ATP11A LAMB1 CCDC8 PPT1 FADS3 NPM3 PLOD3 EXO1 PPP4R2 PPFIA1 FAP VPS13A DEPDC1B MAP4K4 APPL2 METAP2 SLC38A6 PIK3CD LSG1 KIF20B STMN3 NOTCH1 COL18A1 CCDC28B PTTG1 CCT5 ZNF69 SAXO6 MDK SLC44A3 ISG15 ARL13B TDO2 IFIT2 ZNFX1 PRPS1 JAG2 BICD1 NAT10 NOP16 CCNB1 PCDHB10 TCFL5 NEK2 VEZT SELL ILF3 ADAM17 NOC2L CAD SCRN1 NNMT ADH7 TFPT SOCS1 BIRC5 PLEKHH1 STK32B GTPBP4 TACC3 MAGI1 GPI CLEC2D PLAU AURKB LMBR1 RPS21 PSMB3 PRG4 USP31 PODXL ATP2A2 TRIM28 CPNE2 CENPM SBNO1 FLRT3 AIM2 ZNF239 CXCL16 PLD3 PSMD7 RCN3 MMP9 GFM2 DCK CSF2RA GPX3 PITPNC1 TMTC4 NUF2 ESM1 SLC20A1 C8orf76 ENPP4 REEP3 ZNF267 THAP10 ABCB4 KRTCAP3 REPS2 TIGIT CKMT2 CYP51A1 PRPF19 MAK16 CHAC2 PRKCA RIGI EPPK1 SLC12A2 FUS RHPN2 KIAA0319L DNER NDC80 COL1A1 GSTA3 TMEM97 UTP6 CD84 TCF3 SRPX2 ERLIN1 RNF24 STAT4 MAN2A1 DCAF13 ATIC RPL39L HAVCR2 SPEN CD300A CHKA ITPRIPL2 NUDCD1 ESYT1 FRK SPTAN1 CDC7 CDCA5 SP110 MT1A UBXN8 CENPV ZDHHC23 CDKN3 FBXO5 ZFP90 CLDN12 SNRPB2 IFT52 KPNA4 HK2 CKS1B VCAM1 ECT2 CDKN2A MKI67 TAF5 GATA3 ACSM3 PGF CDCA7L IPO5 BHLHE41 SLC39A11 NAPEPLD RNPS1 SGTB LAPTM5 BAZ1B RINL EPSTI1 SLC4A2 PLXND1 PI4K2B PPM1G SF3B3 FAM91A1 E2F3 SETX IL32 HOXC10 SPTBN1 ERP27 SAMD5 LAT2 USP14 PROS1 CLMN PSMB1 PABPC1L YEATS2 PIP4K2C NDUFA7 XPR1 KIAA1958 SNX5 AFG3L2 AP3M2 TC2N DVL2 NUP85 DDIT3 DNM1 TRIB2 HDGF FMNL1 CCDC50 GALNT7 LCP1 LMNB2 ITGB2 FUNDC1 ANKHD1-EIF4EBP3 TNFSF11 DBNDD2 BTG3 TRIP13 PLXNC1 DMTF1 PFDN2 PI15 MXRA5 GFPT1 DKC1 PPM1H CDKN2C NOSTRIN NKRF P4HTM GDF9 CRISPLD1 GLA SLCO3A1 GADD45GIP1 TNFRSF11B TGFBRAP1 INPP5F NOP56 TMT1A PROCR TRIO CLDN4 RGS16 HAUS8 HM13 IFITM2 PRC1 STIL OGFOD1 MSH2 C1orf216 SLC39A10 PLEKHA6 IER5L TARDBP ZC3HAV1 THBS4 F2R COL4A1 B3GNT6 SESTD1 SLC38A1 TNFRSF25 ARHGAP22 PARP1 SET CHLSN HSPBAP1 TTPAL TGFBI ALDH5A1 PA2G4 RGS19 RGL3 HIVEP2 SLC41A1 PRR15 RAD54L SFXN2 CBFB RIF1 SAR1A TMEM86B FNDC1 GPR152 RFX5 C2 SERPINE1 DDX10 HRAS PTPRE MMP7 C1orf198 PMAIP1 MYO1B EPHB2 PSMC3IP SAMD13 GTF2IRD1 MSX2 TOP1MT LPAR1 KLHDC10 ABCC3 PUF60 HRH1 PGK1 ZNF85 ATP8A1 ICAM1 PPRC1 PNMA2 SOSTDC1 PSMC4 SURF6 HOOK3 NOX4 GNA14 ERGIC3 PLCXD3 DTL NFATC1 MSH6 LPAR2 CCL3 TFR2 UBE2C NFKB1 RABIF KIF20A COL4A2 STAT3 PDHX NRIP1 DUSP6 OR1L4 EPS8L3 FAM50A TBC1D8 ACTR3C FERRY3 CDCA7 KIF18A ZNF91 GTSF1 FKBP14 CENPH FANCD2 SRM UBE2QL1 THY1 BANF1 RUNX3 SH2D2A IRAK1 POLR1C ST8SIA4 NEDD1 GREM1 CSE1L KCNJ11 COPS8 MAGOH HDIP1 SPRY1 CD83 CCNF LIF SIPA1 WDR46 WDR43 SLC43A3 SCNN1B PPAN NUP153 PLEKHA4 KIF23 NOC3L SEL1L3 SLC26A6 MNS1 AIP SH3RF3 SLC2A12 BMP8A SERPINA4 FOXC1 EXT1 HOOK1 RIOK1 ODC1 NUDT5 CCT3 S100B TBL1XR1 RAP1GAP2 STC2 LOX ACTR5 CENPE RAB11FIP4 RNLS USP50 C3AR1 CCKAR SNX14 HOXC8 HMCN1 ADAM29 PTER SH3YL1 GRN CD72 SSRP1 SMC3 NUMBL CD86 NUP37 CWH43 PDCD5 RP1 ANKRD10 PDRG1 IFNAR2 CCDC160 COL15A1 NMB PPP1R16A LUM PCBD2 OCLN NUP93 NEDD4L RDH12 NAB2 USP11 RBM38 POLR1E DDAH2 NUDT17 CLSTN1 YWHAG ADRM1 PYCARD SLC15A4 FANCI ATP8B4 PRPF6 PSMD2 EP300 NEK6 PDCD2L AMPD1 ERBB3 C11orf52 TRIP6 SLC16A13 CCNL1 ITGB6 STEAP1 ASPN TMEM65 GNA12 LYN GOLGA6L9 UPF3B C12orf75 UBE2S TPD52 HOXB6 MYBL1 WBP4 HSPG2 RAN GGCT TNFAIP3 LBH BNIP2 MMP14 GUF1 RNGTT NMD3 IVNS1ABP ZNF532 PLSCR1 KIF11 CLCN3 TNFRSF10A TREM1 PFKFB2 PNPT1 ARHGAP18 ATP1B1 SPIRE2 PDIA5 AKR1C1 MNX1 PHTF2 MMP12 SLC25A36 CCKBR LRFN4 GINS3 CACNA1A CDK5RAP3 OSR2 F2RL2 GKN2 ESYT2 CDCA2 ANKH LPIN2 KCNJ15 SCGB2A1 PDGFRB RFK CHEK1 UTP20 SIGLEC12 RFTN1 OCIAD2 USP54 CCNC CSNK1E COL12A1 FKBP10 PRRX1 EHMT2 PON2 DNM2 PSMD4 COL5A2 MBOAT1 TP53I11 SNRPE SCNM1 VEGFC ANXA5 CSGALNACT2 WNT2 PSMD3 HSP90AB1 GTF2F2 FTSJ3 PLCG1 FNBP1L NAT1 SNX8 RAB22A SCUBE2 PTK7 KNTC1 DHRSX DNM1L RALGPS1 HEY1 C6orf58 TNFSF4 PMM1 CWF19L2 AHCY ZNF536 RPAP3 NOP2 PRPF3 MED30 TRAK1 NSUN2 RAI14 C4orf46 TTC14 PRRG1 VPS36 MED12 CLCF1 SIGLEC10 KLHL23 WSB1 SERP1 PRKDC CEP55 CTSB CCDC18 ELMO1 NFYB SH3KBP1 HSD17B12 TYMS ALDH1B1 MCM2 FTL NEDD4 HMGB2 NCF2 ADAM12 CXADR FAAH OLFML2B ITGA6 ACBD6 LSM2 USP13 APOC1 HIP1R GLI2 RNF128 ENHO TMEM158 NRP1 MAL2 CAP1 ACADL SYNCRIP KLHL7 MCM3AP ACSS1 MCM3 PPP1R2 SH3PXD2B APBB1IP B4GALT2 RAE1 RUMY1 IVD TCF20 IGSF6 C2orf15 PSCA HIBADH HOXB5 SEH1L ENO1 ZNF223 RBM8A IGF2BP3 CCDC150 TSPAN13 MND1 ABHD2 TRIM2 UBE2D1 KPNB1 BCL2L12 DLG5 MRTO4 TSPAN8 LAIR1 OXTR OSBPL9 NRM PEBP4 TSR1 QPCT PLEKHG4 MCCC2 BOP1 RUVBL1 BMP2K DMRTA1 ZNRF2 CEP170 LMAN1 TMEM43 STK4 SPINK7 SLC22A5 TMC8 PTPN4 GKN1 CSAG2 PLK3 KLF13 MAPRE1 SLC39A1 LMF1 CBX1 MYO5C TIMP1 STIP1 LCP2 VCAN C5orf34 IL4I1 FZD2 NR2C2AP PCDH17 ARHGEF5 TPD52L2 UBE2I AKR1B15 BMP5 ICA1 OLR1 SLC33A2 PLXDC1 SKA3 SLFN11 PYGB STK17B HOMER1 MASTL EIF4A1 FAM161A TNFRSF10D RPS12 MORC2 FAAH2 CMTM3 ENTPD1 TNFRSF1B GPR160 SPHK1 FSCN1 TGIF2 IFITM3 CTLA4 SNRPD2 BUB1B POLD3 CLEC7A KIF3C GNPNAT1 DSCC1 CASP6 RFC3 ETV6 IFITM1 LMCD1 MANSC1 CTSC MAP3K5 BST2 NBEAL1 MALT1 FXYD5 SLC25A32 UNC5A BGN BCL2A1 RANBP1 PAX3 ESF1 FKBP1A YME1L1 SLC39A6 TMEM181 PTAFR ZNF83 HMGN4 CXCL9 HES4 EDEM3 ZNF462 HGFAC NPM1

Column: medi-102-e35030.nxml--Gene_markers
Caption: Thereafter, the correlations between the immune cells’ marker genes and NT5DC**2**  In GC samples, the correlations between the immune cell marker genes and NT5DC2 expressionPurityPCD8ACD8BMS4A1CD79ACD19KIR2DL1KIR2DL3KIR2DL4KIR3DL1KIR3DL2KIR3DL3KIR2DS4C3AR1CSF1RCD86CD163VSIG4MS4A4ACCR8FOXP3CD3DCD3ECD2
Genes (23): KIR3DL2 CD86 KIR2DS4 CCR8 KIR2DL3 KIR3DL1 KIR2DL4 CD3E CD8B CD8A KIR2DL1 VSIG4 CSF1R CD163 MS4A4A CD2 CD3D C3AR1 CD79A FOXP3 CD19 MS4A1 KIR3DL3
